Gene lists read by software from the paper's tables and supplementary files (Rummagene). Names were converted to human gene symbols, whatever the organism studied; row order is not kept.

Genes (21): ARPC1B, HNRNPUL1, FUBP3, CUL4B, FEN1, HNRNPH3, HDAC1, CCNK, KHSRP, KPNA2, LTA4H, CLCC1, LUC7L3, CSTF1, HDAC2, FUBP1, MATR3, EIF3B, LARP4, MAGED2, ANXA1
Column: srep07724.nxml--Protein_Name
Caption: the most likely off-targets of MLN8237, some of which might be potential AKA-associating proteins (**Table 1**)  Putative nuclear-localized targets of MLN-2 and PU-1 identified from proteome profiling/LC-MS/MS analysisMDH2NAT10NSUN2NUDCNUP160NUP214OLA1PSMC1RBM4RPS2RPS4XSAMHD1SEPT9SF3B1SQSTM1STAT3TGM2THRAP3TRIM25WDR12ZFR

Genes (21): NUP214, PSMC1, NSUN2, SF3B1, RPS4X, ZFR, TRIM25, STAT3, RBM4, WDR12, SEPTIN9, MDH2, TGM2, NAT10, THRAP3, NUP160, NUDC, SQSTM1, RPS2, SAMHD1, OLA1
Column: srep07724.nxml--Protein_Type_1

Paper: PMC4290084
